Source: Rummagene, which extracts columns of genes from supplementary tables. Genes are given as human symbols even where the study used another organism, and not in the table's order.

Genes (999): SP110, EIF1AX, NDUFS4, CAAP1, PRIM2, UCP2, RRM1, EPHA4, RPS23, FBXO5, ADA2, FBXL7, PEG10, LRATD2, TIFA, SLC25A18, SUV39H2, CENPI, RPL17, ZFP36L2, MAGOHB, PSME1, PTGES3, DET1, RAB23, FHL2, ECT2, DMAC1, SERP1, STXBP3, ACOT13, DEK, NOTCH2, ZCCHC10, PTER, FPGT, PHF5A, ARHGEF39, IMMP2L, COX20, HOPX, RPL10A, CD9, SNRPF, SAP30, HEG1, SETD7, MRPL51, RMI2, BUB3, POLR1D, ACOT2, ARMC1, PPT1, PLGRKT, MGME1, CENPW, SCRN1, PIGK, HADHB, GABARAP, HAT1, OXR1, CDKN3, RUMY4, PPP1CB, DDX60, FAIM, NKAPD1, ZNF107, BRCA1, LSM2, SMIM30, PACSIN3, NPM1, AAMDC, SKA3, MYBL1, COMMD10, NUDT21, ADH5, CENPL, KNL1, ANXA7, BTG3, LIMA1, GINS1, H2AJ, COX7A2, PTPRM, CENPA, CENPE, SURF1, CDK2AP1, TMEM177, VRK2, MIS18BP1, CDC20, UMAD1, MOXD1, YEATS4, ARHGEF6, VIM, NEUROG1, PPP4R3B, PEX2, CYYR1, CMC1, HEATR5A, PTTG1, AGPAT5, FUNDC1, MYL5, RHPN2, ARHGAP11A, SLC26A7, CDC25C, SOX3, EVC2, H2AZ1, ELP4, CCND2, TRMO, CLIC4, STT3B, ZNF208, NOC3L, ADK, SHROOM3, LRRC3B, PNRC2, ITGA2, CASP7, PALS1, RPSA2, SHLD1, FGGY, CDCA3, CLMB, COX16, PHGDH, NEIL3, CRIPT, PENK, TMX1, PGGT1B, MTDH, E2F8, ITGA6, IFT70A, RPL36AL, CEP55, ITGB1, H3C13, SLC25A5, CPT2, SOX1, DLGAP5, CA12, MEGF10, UHRF1, CFL2, TMLHE, ZWINT, KIF14, RMI1, NUDCD2, FST, WSCD1, HS6ST2, DAD1, COX7A2L, NIF3L1, IFIH1, NDUFB4, ODAD2, BET1, TCEAL9, AJUBA, NCAPH, EIF3E, PAG1, OSTC, PDPN, TMED5, PSMB1, ITGAV, BZW1, BARD1, LITAF, DPY19L1, ANGPTL1, HAUS6, PRKD3, TFPI, PLEKHG4, HERC5, EFHD2, COL9A1, FAM107A, IER5, PBK, MARCKS, INHBB, TMSB4X, PEA15, GTF2A2, TK1, GAB1, CA3, PALLD, RPS18, NDUFB1, HEPH, ACTL6A, SRI, RCBTB2, MCM2, WEE1, GNAI3, RPS3, CABCOCO1, DACH1, SALL1, NCAPG, CYS1, HNRNPF, PTGFRN, CYBRD1, FOXM1, SGO1, GYG2, PLGLB2, SDHD, SEPHS1, CCNY, JAM2, NUDT7, TSPAN6, RCN1, ACP1, FZD2, PNPLA4, MYO1E, UBE2T, H1-0, NR2E1, ATG10, CKAP2L, MKKS, APOL4, CASQ1, CCDC163, RNF5, DUSP16, WARS2, QKI, MCM3, SYT2, PLCB4, NPIPA5, SOAT1, FAT1, GMNN, SRSF3, LDHB, ESD, TUBB6, SKA1, TEX26, TJP2, YAP1, RAD54L, TMEM230, ACSS3, SPIN2A, RPL7, EMG1, CENPN, ELAVL2, PRR11, RUMY3, CCNE2, CALU, TMED7, THAP9, SOX2, CDKN1B, CENPU, SMNDC1, DIPK1C, MND1, MTFR2, RAB13, PEPD, IL33, RPL9, CDC6, RAD51, MDFIC, SELENOK, LIPG, SNCAIP, RPA1, PPP1R17, BOC, MYH4, GPX3, KIF5B, AURKB, NHERF1, TDRD5, GPC4, MID1, LSM5, RPS29, NUDCD1, MCM5, PPP1R3D, KIF20A, S1PR1, DSN1, ABRAXAS1, TP53, TMSB15A, LRP10, KIF23, ABHD3, TRIB2, KIF2C, H3-3B, DEPDC1, SFRP1, CDCA7L, DMRTA2, ABCD3, CLIC1, HNRNPLL, PRPS1, CKAP2, MRPL47, ST8SIA1, MZT1, OPN3, DTL, IPO7, FZD8, LCA5, RACGAP1, TSLIG3B, FAM111B, RAD51AP1, SRP14, UGT8, SLC2A10, PSAT1, TBC1D1, PARPBP, BLM, HERC6, NEMP1, GRAMD1C, PARVA, SIPA1L2, CENPF, FUNDC2, RDM1, RPL37, TMEM187, PCNP, CHST14, INSM1, PAX6, SNRPG, LGALS3, GSTM5, MCM8, DOCK1, CLNS1A, DMC1, E2F5, PTGR1, TYMS, OTOS, SPCS2, GATM, LZIC, KPNA2, LSM3, FEN1, SNX3, RFX4, RNF11, CDC25A, CENPH, LARS2, RAD51B, CCNG1, NUP62CL, BTBD17, STEEP1, HSPA13, GNG12, COX7C, RPL27, HSDL2, ERCC6L, CCDC15, RAD9B, RPL24, PACC1, NUSAP1, PRIMA1, EMX2, RPL38, TFAP2C, SHCBP1, CCNA2, FSTL1, CREM, RPS8, NFE2L2, PDIA6, PCLAF, DCPH1, PIP4P2, SRP9, MRPL42, FANCI, E2F2, HNRNPA0, RSL24D1, MLC1, EOMES, BBS10, BTG1, RTF2, OIP5, LOX, PCNA, RAMAC, PBXIP1, TGIF1, NCKAP1, RFC3, TAF9B, AIDA, H2AZ2, ZNF619, PGM2, ID4, PHYHIPL, GOLIM4, PCGF5, PLOD2, H2BC11, GSTM4, C8orf88, LRR1, CAPG, GPC6, CEBPZ, SPATA6, BBX, DBF4, PRDX1, ERBIN, RB1, PLK4, ZEB1, PAICS, GPSM2, MRPS33, KLHL13, SNAPC1, MNS1, LIFR, AXL, COL11A1, ARL17A, CKS2, CRB2, CLGN, KLHL27, RBBP8, S1PR3, YWHAQ, NEK2, E2F1, MAT2B, TWF1, CENPM, GPN3, S100A13, ERI2, TMTC2, CCT3, POGLUT3, NSA2, TOMM7, RPS3A, TKTL1, C7orf33, ACTR6, BDH2, PEX19, RAD21, CNN3, KIF4A, ANP32B, UBL5, MELK, TACC3, NUF2, CDK2, PRSS35, MPPED2, AP3M1, RPA3, CDCA7, FAM227B, CRB1, ANXA5, CIAO2A, ZNF572, CDCA4, CDCA5, DERA, CD58, MRPS7, EZR, GM2A, MGMT, RND2, TMEM74, WDHD1, TTR, CENPQ, SMC4, HGF, CCNB2, MRPL33, SPSB2, ROBO2, COL22A1, AQP5, ATAD2, RPS4X, ANAPC10, DARS1, MTMR10, CUTC, PLEKHF2, SFRP2, TOP2A, TIMELESS, TAGLN2, PRC1, NHLH1, DDAH1, DEPDC7, BMPR1B, PHKA1, LRRIQ3, DNASE2, H3-3A, MED11, LMNB1, SLC25A20, H2BC5, LRTOMT, TTC23, NDUFA6, RPL35A, RYK, TCIM, DCLRE1A, GINS4, P2RY12, NBPF10, OARD1, ERH, BCAN, PDGFD, OST4, HLA-DOB, MYORG, PGK1, PLPP3, BMP7, DR1, TPX2, CNBP, ITGB8, TRMT112, MKI67, FZD7, RDX, KIF18A, ARHGAP19, LAMTOR5, ACBD7, TEX9, ACAA2, C5orf34, GNPDA1, BRIP1, SINHCAF, HMMR, ZDHHC22, ORC1, MTTP, GALM, HIGD1A, TMT1A, E2F7, PON2, SLCO1C1, UXT, PAQR8, TCTN3, PGM1, EMILIN3, RAB9A, ATP5MJ, CREB5, PRELID3B, BCHE, FGFR2, SNRPD2, EVA1C, STK26, NSMCE2, H3C8, SLC2A5, NDUFA7, ANAPC16, PLIN3, MAMDC2, EMP2, NRG1, NDUFA12, COL4A6, CCDC8, ZNF77, NFIB, RHOT1, CKS1B, PSMA2, SNRPE, ARL6IP6, TWSG1, C1GALT1C1, TMA16, GTSE1, PDCL, PUDP, BIRC5, CDC45, HAUS1, PRTFDC1, POLQ, SDC2, PAPPA2, ATP6V0E1, CHMP5, CDO1, RLIG1, CCDC110, TMEM208, TMEM221, MFAP2, ASPH, SPATA13, FOLH1, RAD54B, SDHAF4, FAM3C, CHRDL1, PNPLA8, TTC5, DDX3X, STK17A, ARL17B, NAP1L1, MED30, MAD2L1, AHCY, GGH, RPS7, RPL31, RPL41, C5, DGKK, MAGOH, HTRA1, PTPRZ1, RPS13, MED20, TTK, ATP6V1G1, SFXN5, KIFC1, DEPDC1B, TMEM123, DIO2, TICRR, CYCS, RIDA, DNAJC1, LDAF1, WDR76, ERBB2, PDLIM3, SDR16C5, PLA2G3, GAS1, NXT2, MRPS28, EFHB, SVIP, HASPIN, NDC80, FABP5, RFTN2, KCNJ10, SUCLG2, TRIM59, TST, UNG, ACOT1, ZFX, TPT1, ASAP3, TSPAN12, HJURP, TMEM132B, SOD1, RPL39, TAF13, STK17B, HNRNPC, DHFR, PARP4, VRK1, TSPAN10, ASF1B, HTR1D, SACK1D, KCNE3, ABTB2, FAM114A1, NSL1, ACSBG1, ZNF714, GLI3, FANCF, CCNB1, ASF1A, CCDC121, SDCBP, RPL12, UBE2E1, ADGRV1, LTBP1, TMCO1, G3BP1, TMEM14C, SUMO2, PNMA6A, MID1IP1, AUNIP, REST, ABCB4, GNG5, TPPP2, TRIM9, TNFRSF11B, CDC14A, TTPA, SPC25, SH3BGRL, HMGB1, RPL30, TEAD2, AGA, HINT1, MMADHC, ZNF217, SLC4A4, MAGT1, SKA2, ADAM9, TMEM98, POC1A, TAF7, PSMD10, NCK1, PTN, FAM111A, RPA2, CADM2, PRIM1, ETFA, ERLIN2, LRP4, MRPL22, SMARCA5, HMGB2, CDKN2C, POLA2, ZC3HAV1, CD44, NCAPG2, STAG2, SOX21, PRCP, SLC15A2, EPB41L3, TCF19, TMEM119, EEPD1, KIF15, ETFRF1, SEL1L3, EIF2A, EXO1, LAMTOR3, NDUFB6, ATRAID, BUB1B, SUZ12, ADCYAP1, PRELID2, CASP1, RPL17-C18orf32, ESCO2, NEUROD4, DBI, SPR, IFI27L2, HSBP1, CLVS1, IPO11, TGIF2, ASPM, PFDN5, EEF1A1, NKAIN3, SPINK8, RASGEF1B, MASTL, PPIH, TRIQK, ALDH6A1, TOR1AIP1, PIMREG, RADX, RAB12, GINS2, NUP37, KIF20B, GDI2, CMTM6, SDHAF3, CDK1, IGFBPL1, ITPRIP, NLGN4X, CAPZA2, PARD3B, NDUFB5, TMTC4, P4HA1, RLBP1, LYN, CTBP2, PTPMT1, NAB1, POLR2K, NUDT12, POT1, SRR, RPS27, ECI2, MAP7D3, MSI2, TRIM21, LRIG1, GOLPH3L, KIF11, MRPL15, CHAF1B, SMAD5, RPS26, HES1, NEDD1, MCM6, HAPLN1, GADD45A, AKAP12, ZNF367, GLO1, LAPTM4B, SMC2, BUB1, ZNF92, UBA2, RPS6, LIN9, GCA, SGO2, STOX1, LDHA, STIL, FAM171B, MAPKAPK3, SLC1A3, RRM2, AIF1L, CBR3, DSC3, STON1, TMPO, AZI2, PHLDA1, SF3B6, SLC1A2, THBS2, SNX6, CPNE3, RPS12, FGFBP3, SDC4, EME1, SNX24, IMPA2, MOB3B, TIMM8B, PHLPP1, MSN, SMAD9, CDK4, VEPH1, RPL10, GYG1, KIF24, MFAP4, LXN, FILIP1, MCM10, CDK6, QSER1, ACSF2, SAMD4A, USP1, PAM, CRTAP, CNIH1, FAS, FANCB, RIBC2, PRDX3, DPY19L4, AGAP4, CTNNB1, SLC1A5, CHEK2, ACVR1, AURKA, MCM4, ANP32E, TMEM106B, RPL22L1, LATS2, HMGN2, NRN1, CFAP300, UBE2C, GSTO1, MDFI, EEF1B2, DSG2, CDCA2, CENPK, TMEM182, LARP7, ITGB3BP, ENKUR, METTL4, SESN3, COA6, C11orf58, CDCA8, SPC24, GLIPR2, NCAPD2, CHEK1, IQGAP2
Column: 42003_2025_8070_MOESM4_ESM.xlsx-2_9_15-17wpc_46_XX_v_46_XY-Supplementary_data_2_9_Differentially_expressed_genes_46_XX_versus_46_XY_at_15-17wpc

Genes (431): MLLT3, SLC5A8, PCDH15, CAP2, CRYM, AGL, TMEM132B, GDA, MMAA, C4orf33, SSBP2, KCNMA1, ACSL4, LYSMD2, ZNF493, AHR, SCN2A, SLCO3A1, SLC1A1, SCAI, LYST, ROBO1, SYCE1, B3GNT2, ANK2, NRCAM, ZNF793, ZNF382, PTPRR, LRRC7, TRIM36, STK17A, SHISA9, FAM81A, PCDHB6, RTL9, LRP1B, SCG5, QTMAN, RNF180, SLCO1A2, CADM2, MMD2, ZNF674, PCDH8, PCDHB10, SH3RF3, STX7, KCND3, PGGT1B, PCDHB4, TRIM9, PCLO, ZC2HC1A, ZNF713, TTC23L, BCL2L15, GNPTAB, PAK5, HS3ST5, CNTN5, AP1S2, KIDINS220, RUNDC3B, STUM, SYNJ2, CHPT1, SCN3A, CEP170, HYCC2, MINAR1, FRMD3, DCX, MEGF11, IKZF2, HAS3, ID2, DOK6, GARNL3, AMIGO2, SLC7A14, KCND2, TTLL7, REEP1, B3GALT1, KIF3A, PCDHB7, ASAH1, RAB9B, BCL11B, IL1RAPL2, MEF2C, HYCC1, ZNF471, ASXL3, HEATR5A, MICU3, KLF8, RAB6C, FGF13, NDRG1, THAP2, GPR137C, PRKAR2B, XKR4, TNIK, CASD1, PLPPR1, MTMR7, CCDC175, ZNF836, GNG2, EPB41L3, MTSS1, PRKACB, GPR12, SLC9C2, KCNQ5, SMARCA2, FAM228B, CLASP2, CUZD1, CLVS2, PDE4DIP, SLC35F2, NDFIP1, WDR47, KANSL1L, HECTD2, PALM2AKAP2, DOP1B, AFF3, DNM3, VSNL1, GRIA2, IDS, FRRS1L, PNPLA8, CSGALNACT2, OSBPL10, LRRC3B, TRIM67, SHTN1, GPD2, PTBP3, SPOCK1, NGEF, KCTD16, GUCY1A1, FAR2, CCDC171, PDZD2, PDE4D, ERICH5, ZBTB41, DAB1, RGS6, SH3BP5, ICA1L, THSD7A, UNC79, TTC9, TMEM74, SLC9B2, PLPPR5, ZNF430, GAREM1, PPFIA2, SYCP3, BCL11A, CCDC50, MBOAT2, SGIP1, SAMD8, SEL1L3, LRRD1, ZNF711, SGTB, APBA1, GLS, GPRIN3, GPR85, B3GALT2, FNBP1L, SSX2IP, MDGA2, CPEB2, ZNF540, CTNNA2, SNAP91, FAM13C, MAP7, BICD1, RASGEF1A, ZNF860, SGSM1, HMGCLL1, FAM151B, CNKSR2, ACSL1, MCF2, LCORL, DIS3L, SLC25A46, IPCEF1, ABCD2, ACSL6, PTPRD, SERPINI1, FSD1L, TRMT9B, CCDC62, FMNL2, SLC26A4, DOCK4, ZBTB18, KLHL1, SHANK2, SLC24A2, GUCY1A2, SORL1, APC, PHYHIPL, AAK1, JAKMIP3, SLC1A2, RYR2, SEMA3A, RUFY2, NRG1, RCAN1, ZNF25, FBXO30, BEND6, RHOU, DENND2C, PLPPR4, RBM44, RTN4, LMO7, CHST11, NPR3, MCTP1, IFIH1, KBTBD3, HPCAL4, CYP2E1, TRAK2, ZNF534, SNX16, RYR3, CDC42BPA, SC5D, DIRAS2, PRICKLE2, OPCML, CCSER2, XPR1, ZDHHC14, ROBO2, BCLAF3, RALGPS1, ADAM23, SEMA6D, ATP1B1, SH3GL2, SLC44A1, HOOK1, SLC30A4, ANO4, DNAH5, CACNB4, PITPNC1, RBFOX1, KIAA0319, FAM8A1, PDP1, CSGALNACT1, NOL4, FAM149A, GPM6A, KDM1B, INPP1, GPR155, ATXN1, EFCAB7, SLC44A5, ZNF708, C2orf80, ULBP1, DNAJC6, RGS17, KRT222, PKIA, FEM1C, FAM3C, TMEM14A, PDE1C, FCHO2, ZBTB38, FAM135B, CPEB4, ERICH3, ZEB2, TAS2R14, SLC41A2, GUCY1B1, ARL15, DYNC1I1, CCDC112, CDKL2, DACT1, RORB, GLRB, TMOD2, SLC8A3, GOLGA6L10, SCAMP1, MYO5B, SVOPL, CDHR3, SOCS6, CNTN1, SYT4, STAM2, FAXC, SNX4, NRSN1, EDEM3, CNTN3, ANKRD12, JADE2, PLCL1, AHNAK2, SLA, CYP4X1, LSAMP, GPD1L, CSRNP3, RSPH10B2, DNAJC28, FAM241A, NR4A3, TBR1, ELOVL4, DSEL, TNR, MOSMO, CNR1, ADCY1, ARRDC4, MFSD6, CAMSAP2, DPP4, EEIG2, GABBR2, SCN3B, KCNV1, AFDN, IGIP, MACROD2, BCAP29, RNF125, KCNG1, ADCYAP1, CCDC82, C8orf34, TRPC1, MYT1L, UPP2, PPP2R2B, SLC60A1, PLXDC2, GRIP1, DLG2, FAM199X, TDRD7, ZNRF2, AMER2, TANK, VASH2, GFOD1, KCTD12, CYRIA, LRRTM4, NRXN1, RTN1, CORO2A, MYO5A, LMBRD2, ZDHHC2, SYT1, RGN, ERC2, CPEB3, SUSD4, MAP2, CABYR, GABRB3, NRK, CTTNBP2, ANKRD34B, BRINP1, RETREG1, AMN1, SLC10A5, PSD2, RAP2A, EVI2A, BBOF1, HOMER1, FBXL2, MTUS2, GRIK2, LRRC63, HCFC2, COL20A1, NEUROD6, INSYN2A, ODF2L, ELMOD1, GPR22, EPHA5, KCNJ3, NAV3, PCSK5, FGF18, CPNE5, CEP85L, GALNT13, SLC6A17
Column: 42003_2025_8070_MOESM4_ESM.xlsx-2_10_46_XX_9wpc_v_CS22-23-Supplementary_data_2_10_Differentially_expressed_genes_46_XX_9wpc_versus_CS22-23

Genes (315): PRKCE, CAP2, MTURN, SCN2A, HS3ST2, SNAP25, FGF18, NDP, JPH4, NDFIP2, IPCEF1, WNT10B, CTTNBP2, B4GALNT1, UNC5D, CYRIA, VLDLR, TXNIP, GABBR2, NPR3, B3GAT1, CPEB2, ZNG1F, GARNL3, DSCAM, ZNF534, MCTP1, LRP1B, FRMD3, RASGRF1, SGSM1, BRINP1, ICA1, SC5D, PAK5, RAP2A, OLR1, FAXC, SLC26A4, FAM217B, KCND3, ZNF540, PRKACB, KRT222, SETD7, DACT1, SCD5, PLPPR1, ULBP1, NPY, GALNT15, GRIA3, BEND6, KIAA0319, ANKRD12, TNR, GRAMD2A, SLC8A3, B3GALT2, UPP2, ANK2, MFSD6, CNR1, RYR3, COL20A1, GNAI1, NR4A3, LIPJ, PDE1C, CEP85L, CES4A, CNTN5, RHOU, ALDH8A1, ARRDC4, RNF180, SLC1A2, CHGB, SLC30A4, NTM, KCNMA1, PITPNC1, RUNX1T1, LMO3, MLLT3, ZEB2, GPR12, CEP170, GPD1L, GPR22, STMN2, ABCD2, TNNI3K, CTNNA2, ICA1L, XPR1, ZNF630, GRIA2, BHLHE41, SMARCA2, IFIH1, RBFOX1, NEUROD6, PCLO, FABP3, PRKAG2, CPNE5, HGF, DIRAS2, GLRX, MYT1L, CORO2A, PPP2R2B, ASXL3, CKMT1B, NKX2-2, CDH6, SLA, CD8A, SNAP91, DNM3, PRKX, SH3GL2, NRG1, NAV3, CCDC112, APBA1, PIGZ, TSPAN1, DLG2, TTC9B, CABYR, HS3ST4, HES7, SNX4, LRATD2, SHISAL1, CCNG2, CDHR3, WDR47, RIPPLY2, PTPRR, EPB41L3, PGR, LRRTM4, KCNV1, RASGEF1A, BCL11B, ZBTB38, GNG2, EPCAM, KCNMB4, ADCYAP1, REEP1, ST6GAL2, STK17A, CPEB4, SEMA3A, KCND2, NSG2, AKR1C1, TMEM35A, LRRC7, SYN2, SMIM18, GRIK3, PLPPR4, SYT4, NEBL, SYT1, GSDME, ADAMTS5, DSEL, ATP6V1G2, FAM156A, GPRIN2, HOPX, SLC5A8, PDCD1LG2, KLF11, PLK2, EPHA5, SLC24A2, SPTBN4, SCN3B, TBR1, ZBTB18, CBLN4, FAM163B, FAM81A, SHANK2, SERPINI1, PPFIA2, ID2, GRIK2, ZNF33B, GAREM1, CUZD1, AMER2, RYR2, PDZD2, NGEF, GUCY1A2, IDS, FABP7, PLXDC2, SERINC1, SYBU, ETV5, PCDH8, PLPPR5, XKR4, TICAM1, MEGF11, DDX25, DNAJC28, TMEM150C, CCDC71L, RAB9B, CEP15, GNPTAB, ZNF181, MGLL, FTCD, PDE4D, TMEM132B, TMPRSS13, SLITRK2, SORCS3, NDFIP1, ELMOD1, PCDHB8, CES3, SLCO3A1, KCNK12, CDH13, CPEB3, LCORL, VSNL1, SHISA9, DDX4, MYO5B, RCAN1, STX7, KCNJ3, C20orf203, VXN, FRRS1L, ACSL4, SCG3, MKX, KCNG1, SLC1A1, KIT, AMN1, SORL1, LMO7, CYP4X1, MEF2C, ANO4, QTMAN, NDRG1, TUBB2A, NRXN1, TGFA, DUSP9, TLR5, CDK5R1, SH3BP5, TRIM67, SOX21, SOWAHB, B3GNT2, PDE2A, DYNC1I1, STUM, PIK3IP1, LNX1, DPP4, SHTN1, CLVS2, PSD2, ZNF860, JAKMIP1, CACNG3, PALM2AKAP2, C8orf34, OSBPL10, EPHB6, FGF12, LRRC55, EEIG2, SGIP1, ROBO2, GPM6A, PDE1A, KLHL1, PRICKLE2, NRSN1, KCNQ5, SLC12A5, CRIP3, KIDINS220, HAS3, OPCML, NRCAM, SLN, P2RY12, DOCK4, HMGCLL1, GALNT13, VASH2, CNTN1, BCAN, RTN1
Column: 42003_2025_8070_MOESM4_ESM.xlsx-2_11_46_XY_9wpc_v_CS22-23-Supplementary_data_2_11_Differentially_expressed_genes_46_XY_9wpc_versus_CS22-23

Genes (2066): FAM133A, DOCK9, YWHAH, GPR12, PALM2AKAP2, AIFM2, SLC9B2, AP1S2, G0S2, SCG3, CCDC28B, GRIN2C, C17orf100, DIO2, COX20, GABRA3, PINK1, INA, KLHL41, NETO2, TRIM71, RPL27, MGLL, JMY, AKR1C2, ELOVL4, MTSS1, MAPK8IP2, MTCL3, DBI, BMPR2, PTPRO, SEZ6L, MCUR1, DOK4, CHRNB2, TAFA1, SLC12A5, C1QL1, GNG3, INPP1, HDGFL3, EBNA1BP2, RYR2, ZFP69, EPHA10, PAQR8, SSX2IP, LINGO1, SLC8A1, TSPAN2, ATP6V1D, KBTBD12, LRRC27, TENM1, NRP1, MCRIP2, GFOD1, RSAD2, NKAIN2, RXFP1, KLF9, FRY, TGFB3, MUC3A, SNN, SLN, ZNF415, CHRM3, ACAT2, UPK2, BLOC1S3, IGSF21, SERTM1, TNIK, TMEM52, CDH8, NDUFB1, MRAS, ZDHHC2, ATP6AP2, NRG1, APBB1IP, SOX10, LGALS8, AP3S1, PLLP, JAG2, CAB39L, TFPI, PSMB10, ADAMTS17, CCDC112, ASPHD2, CEP19, CACNA2D1, VXN, SYT5, SNAP47, BRINP1, WNT10B, COX7A2, PRRG4, RUFY3, TACR1, NDEL1, AKNAD1, RIT2, GRB2, SUSD1, CUX2, N4BP2L1, IER5L, GPR37, LMO4, PHLDA3, TM6SF1, ACTL10, BEND6, KRT34, DUSP28, TIMP2, HRH2, PCDH10, PTK2B, VLDLR, TTC9, PTCHD1, MED10, SNPH, ARHGDIG, KRT31, MMP11, CD38, PDZD7, FUCA1, GLS2, C3orf80, OMG, TMEM9B, SSBP2, BAALC, DSTN, NPM2, TPD52, RPSA2, ADCY1, MYOZ2, SLC22A4, PITHD1, SMS, MAGEE2, LRRN3, MGAT4C, RPL17, DPYSL2, CNKSR3, NDUFA8, TRPC7, ATP1A1, KCTD2, LRFN5, SAMSN1, ADAMTSL3, RAB10, KLF11, MAP1LC3B, AAK1, TMEM183A, TRIM67, PENK, KCNMA1, TMEM127, CTXN3, PNMA8B, P2RY13, NRSN1, CNGA4, FIBCD1, FAM32A, TSC22D1, ZNF468, PRKAR1B, S100B, TRIM69, SGIP1, PCDHA10, RAB3A, RPS29, ZNRF2, CLMB, TUSC2, FBXO27, DLGAP1, TOMM7, ADRA1B, PREP, NPAS1, GNB1, ADORA1, APOL4, CTTNBP2, KIF3C, TMEFF2, IL18, SLC1A1, TIAM2, GRM7, PRPH2, OSBPL6, CDCP1, STMN4, GABRB3, TBC1D14, CPNE8, RPL37A, ZCWPW1, RPS12, MYL5, CACNG3, PNPLA8, GNG2, MOG, VMA22, ELOVL2, FAM163B, ANKDD1A, GRAMD2A, ADD2, CACNA1I, FAR2, BCAN, PFKP, CMPK1, SYN1, RAB5C, PRCD, PLK2, TAP1, KLHL35, TMEM150C, RAB2A, ZBTB47, VTA1, NIPSNAP3A, ATOX1, NGB, NAV2, PROKR1, RAB29, IL1RAPL2, PPM1N, CD9, VGF, STX7, PDGFA, IGSF6, NCS1, BRMS1L, AASDHPPT, HERC5, NLN, BBS12, SIAE, KCNF1, MT-CYB, HOMER1, FBXL16, RUNDC3B, LRRTM1, PFDN2, ERICH3, RASSF10, P2RY12, PPP2R2C, NEBL, INTS12, PIK3CD, HPS6, PDZRN4, KHDRBS3, LGI1, FBXO44, TRIM58, ZNF77, DCLK3, AP1S1, MSRA, ZCCHC18, CALM3, PTPN2, EXOC4, LYPD1, IL36R, HVCN1, CILK1, ZNF534, STYK1, SLCO3A1, PDE4DIP, NDRG4, COBL, GRM3, PIK3IP1, COL9A2, USP46, CFAP263, P2RX7, LDB2, CFL1, DTNA, SEC11C, TMEM119, PDE4C, FBXO25, TOX, TRIO, ENPP5, XKR4, CDK5R1, DYNC1I1, QTMAN, POU3F1, YPEL5, ASPHD1, MCTP1, RFTN2, KLHL2, NEU4, TOMM70, TEX11, RPL21, SPTBN1, RAB33A, RPRM, MFSD6, MT-ATP6, CCDC50, ELOC, HES7, KCTD11, UBL3, SLC25A46, PPP3CB, EOLA1, NIPAL1, HEBP2, SLCO1A2, CLCN4, PRKCE, ARRDC4, NYAP1, TMC3, TSPAN14, NKAPD1, MB21D2, GDA, PPP1R18, SLC35F2, MRM1, MRAP2, FRMPD4, FEZ1, MPPED1, NPY1R, RPL18, KCNB1, EML1, UCHL1, NPY5R, NEK11, FGF13, ARPC5, GNAZ, RALGPS1, CLVS1, MYO16, SYT13, PRKCQ, SLCO1C1, LGR4, CCDC149, POLR3GL, SERPINI1, LIMCH1, SLC2A6, SMARCD3, SPOCK3, APP, ARRB1, NPM3, RPL36AL, GRM5, PHACTR3, KIFC3, ATP5F1E, XTBD1, SLC2A13, FAM81A, FHDC1, CCBE1, ANK3, BEX5, LPIN1, ETV2, FGF5, CCL28, SMTNL2, LMBRD1, THAP2, LRRC66, RGS21, ANKH, FCHO2, ELAPOR1, CDKN2D, RHCG, CPEB4, DUSP14, OAS3, NWD1, SLC35F3, CDS1, CSRP2, ZNF630, STMN1, DNAH10, MT3, LRRC7, SHANK2, SYT4, CCKBR, PGBD5, EPCAM, PIGZ, FAM135B, SLC10A5, ZFP1, RASL11B, SRD5A1, ULBP1, YPEL4, KCNK9, KCNAB1, KCTD7, FRAT2, TAFA5, DMAC1, SHTN1, AMIGO2, LRCH1, CSMD2, APC, TACR2, TIGD7, MYL7, EDARADD, VIP, DOK5, RB1CC1, NRXN2, MINDY3, APOO, ARHGEF3, AVPR1A, LYRM1, TRAK2, HS3ST5, SERHL2, EMID1, GSTO1, SEMA3E, FAM177A1, CHRNB1, BHLHE41, FAM131B, LEFTY1, SNAPC5, POLR3H, PSD4, SELENOW, ELAVL2, ITPR1, PTPN3, DRC2, RTN3, BID, ZNF836, NRK, BCL2L10, FCRLB, SPRY2, COMMD2, RNF182, LHFPL4, ITGB5, STARD5, SCAMP1, RALYL, GBGT1, DPYSL3, C8orf34, ZNRF1, PDE1C, PIK3R2, SLC44A5, SELPLG, TLR7, SNX12, C2orf72, TMEM70, RIPPLY2, MMD2, SV2B, SKP1, DACT1, CXADR, SNRK, OLFM3, CCDC186, NRG3, C17orf107, VDAC3, PRKAR2B, ROPN1B, MTURN, PPP3CC, GPM6A, OLFM2, ST6GALNAC1, NDFIP1, ACHE, ERP29, RPL37, SRM, DGUOK, PAK6, NDRG1, BBOF1, PSEN2, ATP6V1G2, GPR176, RFLNA, CAMSAP2, ZNF860, EPHB1, FRMD3, IL27RA, LUZP2, UST, NRIP3, TMX4, F12, KBTBD11, STUM, SLC6A11, PGM2L1, C12orf76, MEX3B, SLC9A6, MAPT, MATK, RPS24, LGI2, SLC60A1, CLVS2, CCER2, INSIG1, NPNT, LNX1, GFY, FEZ2, MAGEE1, SIGLEC10, PRSS12, SMPD3, PNOC, LITAF, COQ10B, SOCS6, RXYLT1, ANKRD34A, ZEB2, TSTD1, NAPB, GRID2, TWF1, TGFA, LRATD1, TCEAL6, DAB1, OTOR, CORO2A, ATP5MG, TLR9, FNDC4, CKMT1B, GCK, BEX2, NCDN, DHRS9, PDIK1L, KIFAP3, DNAJB9, GALNT3, PLPP6, SULT2B1, DOC2B, SPOCK1, CCDC71L, HENMT1, MAP3K5, HCN4, CPEB3, SMKR1, CNTNAP4, PLXNA4, NDUFS5, RPL10, TNFRSF21, SNX7, CDO1, PPFIA2, SDHAF4, GRIN2A, OR1F1, DNAJB2, MMP28, RAB1A, ACTR10, GRB14, SATB1, PLPP7, ABLIM1, BMAL2, EID2, CES5A, RASL10A, ADAMTSL1, ANKMY2, OSTM1, CYP4X1, ZXDA, NTMT2, ATP6V1E1, LYNX1, UBE2D1, PEBP1, PTPRR, SFXN3, FYTTD1, FABP7, NELL2, GNE, RNF207, EVI2A, PRKG2, ENTREP2, ANGPTL5, NFIX, RASGRF1, ACSL4, STMN2, ETFRF1, CRTAC1, GET3, HSPA1L, IFIH1, CRHBP, RGS6, STRADB, NRG2, OBI1, DOCK4, N4BP3, RUNX1T1, TXK, FHIP1A, CHGB, SCAMP5, NR4A3, ATRNL1, DKK3, AHNAK2, PCDHB6, THBS1, C1orf216, PXYLP1, CRTAM, CXCL16, SOWAHA, SETD7, ICA1, CAMK2G, TMEM108, CAPZA2, CTNNA3, SLC1A2, TNC, FAM161B, ARPC4, PJA2, HIP1R, PRSS23, TSPAN1, RPL19, LARGE1, CHN2, AFAP1, ADGRG2, ZNG1E, COCH, MYT1L, CADM3, EEF1B2, TMEM38A, L3MBTL3, SERP2, RNF103, SCRG1, B3GALNT1, RAB9B, DMRT2, MANEAL, GPD1L, PLS3, KCNMB2, HMOX2, C8orf48, GABRA2, ENOPH1, PDHA1, THRB, PPFIBP2, SYN2, ABCC12, IRAK2, ATP8A2, THBS2, SLC37A1, TDRD7, PPEF1, GPR61, PCDHB14, RCAN1, RAMP3, LY86, ATP5MC1, FKBP1B, CDC42EP3, FAM228B, EEPD1, BTBD1, TRIM2, NANOS1, CPVL, RAI2, CD84, ERC2, GAS7, KIDINS220, LPCAT1, SCN3A, PPM1M, ASXL3, GABARAPL2, PLCL1, FABP5, LACC1, WFDC1, FBLIM1, FAM174A, MYH4, KCND2, LGI4, DNAH5, ADRB2, SCIN, NINJ2, FAXC, CACNA1D, DUSP2, PPP2CB, RASSF2, MAL2, UPP1, AP3B2, GDAP1L1, CASP1, RHOB, LYPD5, ARG1, RASD1, EPHA3, SYT3, JAKMIP1, LRRC55, SLITRK2, CRIP3, ACADL, NEURL1, NKIRAS1, INKA1, TUBB2A, ACTR3B, CBR3, NDFIP2, MYBPC1, CLDN1, RIMS1, SEL1L3, LMTK2, PCMTD2, DCAF4, DLK2, C2orf80, HEPACAM, PACS1, CACNB4, PPP2R5B, SEMA7A, CD44, TIMP4, SIGLEC8, CADM2, SGSM1, CYP1A1, JHY, CLDN16, CTNND2, RSPH9, ANKRD46, NDP, EEF1A2, POU3F2, SBDS, MT-ND4L, NAP1L5, KCNJ3, GABRA5, NTM, TMEM266, BACE1, KCNJ16, CHRDL2, PGAP4, SPRR2D, SCN9A, ARHGAP23, PRR19, NAT16, LPIN2, NFE2L3, SERINC3, ARB2A, HBQ1, RAB15, RNF180, MOK, APBA1, SHFL, COMMD9, ACTN2, DCAF12L2, L3MBTL4, NPY, NHLRC1, PIK3R1, ANKRD24, DLGAP2, COX6A1, RYR3, PCDHGA5, SOD1, RUNX2, TEX2, MTMR9, KREMEN1, TMEM102, THY1, GTF2H5, LRRTM2, RHOU, NRSN2, MYO15A, GPR22, SMIM18, WWC1, TCEAL7, MAPRE3, C17orf58, RUBCNL, RDH12, RASGEF1C, LMBRD2, GALNT9, KGD4, IFI16, EGFR, MCHR2, TSPYL1, GLT1D1, LRIF1, MTMR7, TMSB10, RBM24, ADTRP, MC5R, CLCF1, RERG, KCTD16, ABI3BP, OPRL1, ACSL6, WNT4, LRFN2, GSTT2, NTSR1, LPAR5, KBTBD8, TSC22D3, EPHA8, TRPC5, RHOV, RFK, UBC, GPR151, KIF5A, BEX4, B4GALNT1, GAP43, NEFL, TLR3, SLC41A2, C9orf78, SORL1, DNAJC18, LYN, DGKI, RPL31, CREG1, TSPAN7, RUSC2, FAM174B, DNAJC28, SVOP, NOL4, ABHD6, CRMP1, TMEM167B, PCSK1N, ADCY8, GRIN2B, MTPN, MIEN1, ANK2, SNTG1, HYCC1, NRIP2, NMRK1, ABLIM2, CGREF1, MSMO1, ANKRD53, TRNP1, SYNGR3, RGS17, ATL1, NCK2, GREM1, RAB3C, CLASP2, ARL4C, MPC1, ULBP2, GABRB2, RNF19A, COL20A1, MKKS, PRKAB2, ZNF583, ATG9B, PACC1, TMOD1, TUBA1A, GLRA2, IL1RAP, ING4, ADAM11, DYNLRB1, CSMD3, TAOK3, RASGRP2, TMEM158, NLRC5, IGFBP7, FAM151B, SCAPER, ATP5MK, AMER3, RGS11, SRGAP1, CALY, S1PR3, NPAS2, TMEM65, NECAP1, GPD1, FAM3C, NAGK, GPRIN1, FAM50B, CSGALNACT1, PTPRD, OTULINL, KLHL4, TTC9B, RNF150, TPRG1L, UBXN2B, KCTD4, B3GNT4, PIP5KL1, CNTN4, MCF2, SRR, ATP2B1, SPINK9, WDSUB1, CRYM, TF, LONRF2, CHL1, JPH4, SLITRK5, CDK5, LRATD2, EPS8, CAMKV, INSYN2A, GPRC5C, AFF2, AFF3, GRIA4, COLGALT2, HERC3, EPB41L1, MAP7D2, EFHB, SH3RF3, SHISAL1, ZFP28, ACAT1, DLG2, CRYAB, PLPPR1, SPATA1, SPINT2, NUDT14, ACSL1, IGBP1, PCDH7, NKX3-2, DNAJC30, TMOD2, GABBR2, PAPSS1, SEMA3C, COTL1, UFC1, RBFOX2, GRIN1, HCRTR1, EVA1C, TTLL7, GLRX, PRKCZ, CHADL, PLCL2, NAP1L3, FBXL17, VSTM2A, SYTL3, ARV1, PCSK5, BMAL1, FRRS1L, SOHLH2, CDH11, MDGA2, ULK2, CARMIL2, NDUFAF2, RRAGB, LGALS3, SATB2, CCL3, BHLHA15, AKAP5, PRKACB, HSD17B11, PCMT1, HK1, GGN, FAM241A, SYTL5, NEB, POU5F1B, FAM107B, INHBA, ATP13A4, ZNF804A, ETV5, ARSF, SMARCA2, TCAF2, KLF6, CCDC158, C6orf62, TRIQK, PCDHA4, MT-ND6, RAB12, RIMS2, CAMK2B, SLC39A12, EIF5, ROBO2, SIRT2, TMEM130, ZCCHC12, TMEM52B, RPL38, PEX3, DOCK10, MEF2C, FAM131C, SLC10A4, TAFA2, ZC2HC1A, AKTIP, PACSIN1, SHISA9, BRME1, MAPK8, CCL4, KBTBD6, PCDHA5, TM2D2, SOBP, BBOX1, ACTL6B, NDUFB6, TAGAP, SAT1, PTPRN, DNAJC6, NREP, RRAGA, TMT1A, ME1, KHK, CAMK2N1, EIF4A2, CCDC24, ABHD2, CDK5R2, SSC4D, NEFM, FLRT2, LINGO2, PDP1, UNC5D, SYT6, BHLHE22, CA3, SERINC1, CNTN1, ACVR1, GSTM3, WDR47, PRICKLE2, SPINT1, CSPG5, KCNK3, MRPS33, COX7C, ZBTB41, CACNA2D3, MAGEH1, SH3BGRL, BTBD10, LTF, OSBPL3, ART3, ACVR1C, SPSB2, AGAP2, RPL29, GFAP, PTPRE, RBM18, KLF10, TLR10, SPHKAP, NAAA, SYNE1, TMEM132B, PDE4D, ARL10, TMEM14A, PTPRT, HINT3, ZMAT2, MRPL40, TAF9, NLRP1, COX7A1, PMP2, SCN4B, PPIL6, RNF11, BTN3A2, ENC1, CLMP, TRIM36, MYCBP2, TSHZ3, GPR34, GPR160, STX6, CBLN2, RTN4RL1, RPS11, NMNAT2, TRIM9, LYSMD2, CCNI, SURF1, B2M, SMIM13, TAL2, F8, RPL39, TTLL1, PCYOX1, HNMT, CYP2E1, NECAB1, MRPL49, GPRIN3, SPTSSB, OAT, VASH2, MOAP1, TMIE, TRIM14, TRIM7, HACD2, ADRA2A, BACH2, FBXO6, FHL1, RBFOX1, MRFAP1L1, RPS8, LRRC8D, KCNV1, ARL15, GNAI1, PDZD2, HTRA1, CACNA1C, PFDN5, FAM163A, PEX5L, FGF10, ATP1B1, NDRG2, LPL, MACROD2, SPIRE1, ADGRG6, ATP6V0B, ZNF622, DYNLT1, TMEM86A, IDS, NEIL1, ID2, NAP1L2, FRMD4A, ITPRID1, CNIH3, CCDC90B, SGCG, KIAA0319, DPP4, SLC61A1, GPR132, OSTF1, TBC1D10A, OLR1, MPP3, ZSCAN31, ROM1, RRM2B, RPL26, VAMP7, PCDHA3, UBE2QL1, FEM1B, CORT, TMEM151B, RPL15, PCDHGC4, AQP11, MAST2, MEGF11, BRD3OS, KCNMB4, MAML2, SESN1, NELL1, CELF2, ACSM5, ZHX1, SMIM14, NR0B1, CYGB, PLPPR4, SORCS1, MT-ND3, GADL1, ODF1, IFI44, GPAM, FIBIN, RAB39B, RNF125, RWDD2A, SDCBP, NCALD, MAN1C1, FCGR3A, MGST3, CA11, ATP2C2, PODXL2, SH3GL3, GPR68, BMPER, LARP6, SLC8A2, PFN3, SLA, TLR1, NEUROD2, UFSP1, ABCA12, ESYT2, FAM149A, SPESP1, ANO4, ATP9A, RAP2A, FBXO30, MED19, RPL32, ZBTB34, PRNP, DOK6, UPP2, RAB6C, ATAT1, RFLNB, DSCAM, CCDC32, RBM11, TCEAL5, OSTN, KCTD12, NANOS3, DIPK1A, OR2L13, SYCE1, MLLT11, RNF19B, AK5, UBE2Q2, SPTAN1, CHST15, PPP1R14C, SLC26A1, ST6GAL2, WASF1, CALN1, MIEF2, FAIM2, NPY2R, SYP, SNX31, NDUFAF4, TRPM3, GABRA4, SLC25A18, RPL22, IGIP, FRMD4B, B3GNT7, TERF2IP, GPR155, EPHX4, MED31, MMP24, SLC25A26, RTN2, PCDHB4, ARMCX1, SCD5, GPC5, NR4A2, KIF26B, DCX, NDUFB9, CRHR1, FZD4, SHISA4, SCNN1G, HKDC1, TICAM1, EPHA5, KCNJ12, ATP8A1, BASP1, SH3GL2, CSMD1, RXRG, SERPINE2, WNT9A, IQCJ-SCHIP1, CST3, MAGIX, PTGDR2, CHCHD6, PKIA, SPATA6L, SLC26A4, MYO5A, NWD2, CSRNP2, GABRB1, RTN4, GAREM1, EVI2B, FPR1, CYTIP, TOLLIP, SPACA9, FABP3, RND1, COMMD6, HOPX, SYT1, HCN1, RAB35, TSPAN13, SEZ6L2, PARP9, ELMO1, HAS3, TIMM8B, GPR17, TMEM35A, LRRC73, SPMIP5, TANC2, SCN2B, PID1, AMN1, HTR5A, STK32B, LRRC4C, GAS2L1, PPP1CB, KIAA0513, TUBB4A, FSD1L, LHX6, SLC35A5, CNRIP1, ARPP21, FAS, IL12RB2, VSNL1, MAP3K15, FNIP2, MAPRE2, KLHL14, RAB14, ARFGEF3, CDH10, AGAP1, BLOC1S2, GPR45, ZNF365, ST6GAL1, NSG1, HSPA8, UBA52, LMO7, SLC52A3, SLC22A7, FTL, TNR, RAB40B, DPYD, COA7, QPCT, CAMKK2, HS3ST4, ICA1L, ERICH5, PPM1L, PIWIL4, ERBB4, DACT3, AHRR, EIF1, PPP2R2B, FBXL2, SPAST, DNAJA4, POLR1D, LDAF1, NDUFC1, KCNH2, SDC3, ARL6IP5, RPS6KC1, AIP, CACNG2, RABEP1, LGALSL, TP53INP2, SPRYD7, CX3CR1, SEMA4A, DERL1, VPS50, SLC8A3, ATP5MJ, GARNL3, TCTA, ADRB1, AZIN1, RPS27, REEP1, FBXW7, CRACD, CAMLG, FAM234B, SYCP3, PRMT2, CAMK1, GLRB, MPV17L, VTI1B, CHMP5, CAPN5, ZHX3, C1QBP, DSCAML1, SGCB, MBLAC1, CCNG2, RAP1GDS1, TREM2, RPL12, AKAP7, ZDHHC22, PLCH2, RAB33B, HLA-DOB, KCNK2, GALNT10, PCDHA2, MAFB, PDCD1LG2, HHIPL1, EPB41L4A, CREB3, BBC3, UBE2E2, RETREG1, ME3, ANO3, PAG1, NALF1, MT-ND2, ZBTB38, PCDH19, CAMTA1, PDXK, MYL12B, ZFYVE28, ZNF546, CACNA1B, JPT1, SGK1, KCNK12, CHST11, CD83, STXBP1, TCEAL2, EPHB6, ACYP2, CTSF, SOWAHB, NSG2, PLPP4, CIDEA, BTN3A1, RIMBP2, POLB, COX7A2L, FCGR1A, NR2C2AP, RGN, CDC42, BHLHE23, PCDHA7, ATP2B2, JMJD1C, GLRX2, DUSP23, DSEL, DUSP19, RABIF, B3GALT1, COA8, TAB3, TTYH2, LYPD6B, PLA2G15, SSTR2, GUCY1A2, KLHL8, HSBP1, ATP6V1H, A2ML1, HIGD1B, HOMER2, GOLGA7B, PSD2, HPCAL4, RTN1, LSM11, SH3BP5, TLL2, PLCXD3, HEXIM2, FHL2, RIMS4, CD8A, TCEAL4, ADCY2, ZNF33B, ANKRD12, GRID2IP, LRRC8B, SMPD1, SOX15, TUBB2B, TAP2, JAZF1, B4GALT5, CCL19, NTF3, BEX1, MYC, RPRML, RPL30, SLC44A1, OCIAD2, RNF14, CXXC4, FMN2, P3H2, TRIB3, MBLAC2, SLC25A4, GARIN5A, RORB, CHSY3, YWHAQ, RPS18, SLC1A4, MFAP3, PXMP4, MACO1, SLC30A4, AKR1C1, NKX2-2, UXT, TMEM229B, ABCC11, HSPA12A, SAMD9, HCN2, VSTM2B, NETO1, SARAF, IGSF22, ZYG11B, GSDME, NDUFA12, PTPRN2, CPEB2, ARL8A, RGS9, PLB1, FAM8A1, TAX1BP3, IRF8, TOR1B, ADGRL3, YWHAG, CMPK2, ASAH1, SPPL2C, BMERB1, ABLIM3, HPRT1, JADE2, CKMT1A, ASIC2, SNAP91, LIN7C, PABPC1L2A, FYB1, CADM4, KLF8, SPIN2A, SH3KBP1, SAMD8, SEMA4G, AQP4, CDH3, FAM220A, RBP4, BLVRA, SPTBN4, RAB11FIP4, SOSTDC1, HIVEP3, ARHGEF6, PCDHAC2, PSMD10, IL12A, WFDC2, KCNT1, SH2D2A, IQSEC2, FAM90A1, TMEM74, MAP6D1, ACSL5, AOAH, ZNF493, TIRAP, FAM217B, MFAP3L, NUDT4, ABCA3, DUSP26, BEAN1, THSD7B, CNTN3, SLC66A3, PBX1, ENTPD3, PPM1J, DNM3, HTR1A, FGF1, PAK5, ST3GAL6, CABLES1, GCNT1, CABYR, SVBP, SMIM43, NEUROD6, FBLL1, WNT2, CSRNP3, CYS1, RNF32, GAS6, ATXN1, TMEM229A, PRR16, TMEM268, ATP6V1C2, PTPN5, PCDHA6, RPS4X, AGPAT3, FGF9, PCDH8, CAMK4, PELI3, MARCKSL1, MAP7, ADAM21, GET1, KCNA1, DGAT2, HTR1D, ATP5PF, MESP1, STX12, KCNQ5, SOCS2, LDLRAD4, JPH3, SYNPR, TENM2, GPR85, RSPO3, CHMP2B, DLEU7, NALF2, TMEM62, BOK, ZMYND11, ZNF804B, RAB6B, INSYN2B, SRCIN1, ZNF470, NDUFA5, PLD4, SC5D, TNNI3K, HS3ST1, TMEM200A, TMEM38B, CYB5D2, GRAMD1B, LRRC63, KCND3, HTR2B, RGS7, CEP126, ZSCAN2, ELMOD1, MN1, MT-ND4, TBC1D30, FADS3, NPTN, RNF152, FBXO41, ZBTB22, GLRA3, TRIM22, ITM2B, ARPC2, DDX25, DOCK3, KRT222, LILRB4, SORBS1, CYRIA, TUNAR, ATF5, AIG1, GCG, SGPP2, PALMD, RABEPK, SNAP25, CD59, ARHGAP20, MYLIP, RAC3, OR2W3, FAM171B, PSMB8, DCLK1, NBEA, MKX, MAP3K21, SLC6A17, DOP1B, ITSN1, GDF6, LRRC2, PCDH11X, PAK3, ITPA, IGSF3, CNTD1, NGEF, NRXN1, CNR1, NXPH3, IFNGR2, CPE, RNF187, PTGES, KLHL1, TLE4, TRAPPC2, NHSL1, BCAP29, PLPPR5, RPS3A, SHC4, PCDHGA4, CHST2, GNAL, KCTD21, GRP, KLHL32, PIP4P2, SBF2, ZNF540, MLLT3, GRID1, RAP1GAP2, PALM3, BZW2, SYBU, ITGA3, CAV2, RGL3, ADCYAP1, FAM110B, C15orf61, ARL9, NTN4, LAMB3, TCEAL1, PCDHB10, SH3GLB1, WSB2, B3GNT2, MAP4, STOML1, GPR88, SORCS3, PHYHIPL, CNKSR2, ADAM28, UBASH3B, RTBDN, FGF12, FAM110C, TRADD, CDKL2, GPX3, GABRG2, GALNT15, ZBTB18, YPEL3, RPL35A, TOMM40L, APC2, PPM1H, B3GALT2, SCG5, AP4S1, SEMA6D, ZBTB6, UNC13A, PCDHA1, ERAP2, SAMD12, APLP1, DPP6, RAB6A, RFPL1, NCEH1, CEP170, HMGCLL1, REP15, HIVEP2, SPRYD3, AK1, RASGEF1A, C3, SFTPD, GABRA1, FBXL3, WDR20, CNNM1, NAV3, ADORA3, WNT11, MPC2, KBTBD7, SCN3B, SPRN, SLC35C1, SCN2A, PITPNM3, B3GALT4, TGFB2, STX1A, FBXL22, BCAS1, COMTD1, FTH1, ARHGAP15, SOWAHC, RPS23, ITFG1, NCOA7, ZFAND2A, DGKE, KCNS2, SMOC1, PSD, TUSC3, NSA2, COA3, SMIM29, LYST, DEPTOR, SELENOT, WNT16, RPL24, QDPR, ANKS1B, KCNIP4, FAT3, CLIC2, REEP5, NR1H4, RPL9, FAM241B, CHRM1, PCLO, SAMD9L, TMEM217, TNFSF12, MME, GNPTAB, FERMT1, KHDRBS2, ARAP2, SMAP1, OPTN, UBE2D4, PPP1R1A, CRH, SELENOS, GNAQ, STX3, SLC24A3, PITPNC1, CALM1, FAM117B
Column: 42003_2025_8070_MOESM4_ESM.xlsx-2_12_46_XX_15-17wpc_v_CS22-23-Supplementary_data_2_12_Differentially_expressed_genes_46_XX_15-17wpc_versus_CS22-23

Paper: PMC12032161 (part 4 of 5)
